Source: Rummagene, which extracts columns of genes from supplementary tables. Genes are given as human symbols even where the study used another organism, and not in the table's order.

Genes (34): DYNC1LI2 GSTP1 HSPA5 DCLK1 SMARCC2 LAMB2 JUP DRP2 HSP90AB1 MMP2 OGN QKI USP9X FLNC CPNE1 TBC1D23 EPHB3 KPNB1 CNPY2 PPP2R5D TGFB2 MANF NUDC EIF2B2 THBS2 GDI1 MOV10 HSP90AA1 PAFAH1B3 RACK1 IGSF8 MAP2 DPYSL5 PDGFB
Column: v1.xml-Table_1-Positive_regulation_of_neurite_outgrowth

Genes (34): PRDX6 TIAL1 ERO1A KRT8 MIF COPS5 PRDX4 DDB1 NPM1 KRT18 HDGF HSP90B1 TXNDC5 PSMB4 TXNDC12 PSMC5 HYOU1 PSME3 PSMB6 GPX4 NME2 ARL6IP1 ASNS CHMP4B GSR PSMC2 GCLC TPP2 HSPA5 GSTP1 OXR1 MIEN1 PDGFB CHMP6
Column: v1.xml-Table_2-Neuroprotection

Genes (22): COL3A1 CNTN1 OLFM1 PTPRG MARCKSL1 GFAP NEXN TMOD2 EFNA1 SLIT3 WNT5A FLRT2 NRP2 EPS8 ARSB SEMA3D FRZB PALLD S100B CHRD DPYSL3 ITM2C
Column: v1.xml-Table_3-Negative_regulation_of_neurite_outgrowth

Paper: PMC13635513
